Gene lists read by software from the paper's tables and supplementary files (Rummagene). Names were converted to human gene symbols, whatever the organism studied; row order is not kept.

Genes (17): PSMD1 RPS13 RPS15 RPS16 RPS17 RPS18 RPS19 RPS20 RPS21 RPS23 RPS24 RPS25 RPS26 RPS27 RPS28 RPS29 RPS5
Column: sj-docx-1-ctj-10.1177_17407745231224533.docx-0-S30

Paper: PMC11304641
